Paper: PMC3725599
Gene lists read by software from the paper's tables and supplementary files (Rummagene). Names were converted to human gene symbols, whatever the organism studied; row order is not kept.

Column: v1.xml-Table_1-Unnamed_0
Genes (5): FST, HGF, LEP, PECAM1, VEGFA
